Paper: PMC10739394
Gene lists read by software from the paper's tables and supplementary files (Rummagene). Names were converted to human gene symbols, whatever the organism studied; row order is not kept.

Column: Table_5.XLSX-cis_mqtl_FDR0_05_chr6_snp_DMRs-SNP_GeneName
Caption: Click here for additional data file
Genes (27): HLA-C HLA-DQA1 PBX2 HLA-DOB MICB TRIM10 HLA-DMB HLA-A NRM NFKBIL1 HLA-DQB1 PSMB9 RPP21 HLA-DRA BTNL2 TSBP1 HLA-DRB1 TRIM40 HLA-F HLA-DOA HLA-DQA2 HLA-DQB2 HLA-DMA NOTCH4 VARS1 C6orf15 TNXB

Column: Table_5.XLSX-cis_mqtl_FDR0_05_chr6_snp_DMRs-DMR_GeneName
Caption: Click here for additional data file
Genes (9): HLA-DRA HLA-DRB1 TSBP1 HLA-C HLA-DQA1 HLA-DQA2 BTNL2 TRIM26 HLA-DRB5

Column: Table_1.XLSX-Sheet1-Gene_Name
Caption: intron 1 of HLA-DRB1, predicted to function as a poised/active promoter and distal enhancer (**Supplementary Figures S1A,B**)  Click here for additional data file
Genes (14): HFE HLA-A HLA-DQB1 NFKBIL1 HLA-C HLA-DRA HLA-DQA1 BTNL2 HLA-DQA2 ZNF311 HLA-DRB5 TSBP1 HLA-DRB1 TRIM26
